Paper: PMC5550424 (part 12 of 14)
Gene lists read by software from the paper's tables and supplementary files (Rummagene). Names were converted to human gene symbols, whatever the organism studied; row order is not kept.

Column: 41467_2017_212_MOESM4_ESM.xlsx-Hematlas-Genesets-Unnamed_754
Caption: to compute the associations of each ncRNA with over 6000 gene sets18 (Supplementary Data **3**)  Supplementary Data 3
Genes (5): CLEC14A, EIF4E3, PODXL, SERTAD2, SLC30A10

Column: 41467_2017_212_MOESM4_ESM.xlsx-Hematlas-Genesets-Unnamed_755
Caption: to compute the associations of each ncRNA with over 6000 gene sets18 (Supplementary Data **3**)  Supplementary Data 3
Genes (5): BMP8A, BRI3, DDIAS, NTNG2, RARA

Column: 41467_2017_212_MOESM4_ESM.xlsx-Hematlas-Genesets-Unnamed_756
Caption: to compute the associations of each ncRNA with over 6000 gene sets18 (Supplementary Data **3**)  Supplementary Data 3
Genes (5): ARL5C, BLM, HOXB6, NGB, STK40

Column: 41467_2017_212_MOESM4_ESM.xlsx-Hematlas-Genesets-Unnamed_757
Caption: to compute the associations of each ncRNA with over 6000 gene sets18 (Supplementary Data **3**)  Supplementary Data 3
Genes (5): ADAMTS5, HLA-E, KCNC4, KCNK13, SLC13A5

Column: 41467_2017_212_MOESM4_ESM.xlsx-Hematlas-Genesets-Unnamed_758
Caption: to compute the associations of each ncRNA with over 6000 gene sets18 (Supplementary Data **3**)  Supplementary Data 3
Genes (5): DNER, GPKOW, INSM2, RAB8B, TWIST1

Column: 41467_2017_212_MOESM4_ESM.xlsx-Hematlas-Genesets-Unnamed_759
Caption: to compute the associations of each ncRNA with over 6000 gene sets18 (Supplementary Data **3**)  Supplementary Data 3
Genes (5): ATP6V1A, BRD8, FEZ1, KLF14, MAP3K3

Column: 41467_2017_212_MOESM4_ESM.xlsx-Hematlas-Genesets-Unnamed_761
Caption: to compute the associations of each ncRNA with over 6000 gene sets18 (Supplementary Data **3**)  Supplementary Data 3
Genes (5): DHRS7B, PGR, PUDP, SOX8, ST8SIA2

Column: 41467_2017_212_MOESM4_ESM.xlsx-Hematlas-Genesets-Unnamed_765
Caption: to compute the associations of each ncRNA with over 6000 gene sets18 (Supplementary Data **3**)  Supplementary Data 3
Genes (5): ADAMTS15, GALNT1, KCNA3, NPTX2, RIMBP3B

Column: 41467_2017_212_MOESM4_ESM.xlsx-Hematlas-Genesets-Unnamed_766
Caption: to compute the associations of each ncRNA with over 6000 gene sets18 (Supplementary Data **3**)  Supplementary Data 3
Genes (5): HOXC8, KCNV1, NIM1K, SLC16A7, SMN1

Column: 41467_2017_212_MOESM4_ESM.xlsx-Hematlas-Genesets-Unnamed_767
Caption: to compute the associations of each ncRNA with over 6000 gene sets18 (Supplementary Data **3**)  Supplementary Data 3
Genes (5): EPHB3, POP5, SYT12, TDRD7, TMEM164

Column: 41467_2017_212_MOESM4_ESM.xlsx-Hematlas-Genesets-Unnamed_768
Caption: to compute the associations of each ncRNA with over 6000 gene sets18 (Supplementary Data **3**)  Supplementary Data 3
Genes (5): ASCL1, BEAN1, GKAP1, OLIG2, SLC29A1

Column: 41467_2017_212_MOESM4_ESM.xlsx-Hematlas-Genesets-Unnamed_769
Caption: to compute the associations of each ncRNA with over 6000 gene sets18 (Supplementary Data **3**)  Supplementary Data 3
Genes (5): CDK5R2, EIF4EBP2, KCNH1, RAB6C, ZCCHC2

Column: 41467_2017_212_MOESM4_ESM.xlsx-Hematlas-Genesets-Unnamed_770
Caption: to compute the associations of each ncRNA with over 6000 gene sets18 (Supplementary Data **3**)  Supplementary Data 3
Genes (5): ABCB7, ATOH8, C1orf122, CDC42SE1, TPPP3

Column: 41467_2017_212_MOESM4_ESM.xlsx-Hematlas-Genesets-Unnamed_771
Caption: to compute the associations of each ncRNA with over 6000 gene sets18 (Supplementary Data **3**)  Supplementary Data 3
Genes (5): HAUS5, MSX1, NPPC, PTGR3, SAMHD1

Column: 41467_2017_212_MOESM4_ESM.xlsx-Hematlas-Genesets-Unnamed_772
Caption: to compute the associations of each ncRNA with over 6000 gene sets18 (Supplementary Data **3**)  Supplementary Data 3
Genes (5): FOXD2, H4C12, RPRML, TCEANC2, TSPAN3

Column: 41467_2017_212_MOESM4_ESM.xlsx-Hematlas-Genesets-Unnamed_773
Caption: to compute the associations of each ncRNA with over 6000 gene sets18 (Supplementary Data **3**)  Supplementary Data 3
Genes (5): GALR2, KCNK17, MYADM, PITX2, TCF19

Column: 41467_2017_212_MOESM4_ESM.xlsx-Hematlas-Genesets-Unnamed_774
Caption: to compute the associations of each ncRNA with over 6000 gene sets18 (Supplementary Data **3**)  Supplementary Data 3
Genes (5): IRF5, PLPPR1, RND3, SCTR, TBX3

Column: 41467_2017_212_MOESM4_ESM.xlsx-Hematlas-Genesets-Unnamed_775
Caption: to compute the associations of each ncRNA with over 6000 gene sets18 (Supplementary Data **3**)  Supplementary Data 3
Genes (5): CBR3, CPQ, CTPS2, SLX4IP, TRIM67

Column: 41467_2017_212_MOESM4_ESM.xlsx-Hematlas-Genesets-Unnamed_776
Caption: to compute the associations of each ncRNA with over 6000 gene sets18 (Supplementary Data **3**)  Supplementary Data 3
Genes (5): CCDC14, DGKG, LAP3, LRP2, SLC26A4

Column: 41467_2017_212_MOESM4_ESM.xlsx-Hematlas-Genesets-Unnamed_778
Caption: to compute the associations of each ncRNA with over 6000 gene sets18 (Supplementary Data **3**)  Supplementary Data 3
Genes (5): BAZ1B, CNNM1, CORO1C, EFNA1, PIR

Column: 41467_2017_212_MOESM4_ESM.xlsx-Hematlas-Genesets-Unnamed_780
Caption: to compute the associations of each ncRNA with over 6000 gene sets18 (Supplementary Data **3**)  Supplementary Data 3
Genes (5): MAP3K13, NFU1, RSPO3, SLC32A1, TRPC5

Column: 41467_2017_212_MOESM4_ESM.xlsx-Hematlas-Genesets-Unnamed_781
Caption: to compute the associations of each ncRNA with over 6000 gene sets18 (Supplementary Data **3**)  Supplementary Data 3
Genes (5): ACYP2, HES5, SIX6, TBC1D1, ZIC1

Column: 41467_2017_212_MOESM4_ESM.xlsx-Hematlas-Genesets-Unnamed_782
Caption: to compute the associations of each ncRNA with over 6000 gene sets18 (Supplementary Data **3**)  Supplementary Data 3
Genes (5): DMRT1, IGFBP3, PAIP2B, RAB42, SV2B

Column: 41467_2017_212_MOESM4_ESM.xlsx-Hematlas-Genesets-Unnamed_783
Caption: to compute the associations of each ncRNA with over 6000 gene sets18 (Supplementary Data **3**)  Supplementary Data 3
Genes (5): BRINP2, CYTH1, FOXC1, GABRA2, RRM2

Column: 41467_2017_212_MOESM4_ESM.xlsx-Hematlas-Genesets-Unnamed_784
Caption: to compute the associations of each ncRNA with over 6000 gene sets18 (Supplementary Data **3**)  Supplementary Data 3
Genes (5): ALYREF, CYB561, HEYL, MOB2, NTRK3

Column: 41467_2017_212_MOESM4_ESM.xlsx-Hematlas-Genesets-Unnamed_785
Caption: to compute the associations of each ncRNA with over 6000 gene sets18 (Supplementary Data **3**)  Supplementary Data 3
Genes (5): BCL2, CHN2, PUS7, RFTN1, ZAR1

Column: 41467_2017_212_MOESM4_ESM.xlsx-Hematlas-Genesets-Unnamed_786
Caption: to compute the associations of each ncRNA with over 6000 gene sets18 (Supplementary Data **3**)  Supplementary Data 3
Genes (5): CAV2, FLVCR1, MT3, NR1D1, PAX6

Column: 41467_2017_212_MOESM4_ESM.xlsx-Hematlas-Genesets-Unnamed_787
Caption: to compute the associations of each ncRNA with over 6000 gene sets18 (Supplementary Data **3**)  Supplementary Data 3
Genes (5): ARHGEF7, CDC42, DLC1, ROBO3, TICAM1

Column: 41467_2017_212_MOESM4_ESM.xlsx-Hematlas-Genesets-Unnamed_788
Caption: to compute the associations of each ncRNA with over 6000 gene sets18 (Supplementary Data **3**)  Supplementary Data 3
Genes (5): ARHGAP39, BHMT, FAM171B, GCM2, GRB10

Column: 41467_2017_212_MOESM4_ESM.xlsx-Hematlas-Genesets-Unnamed_789
Caption: to compute the associations of each ncRNA with over 6000 gene sets18 (Supplementary Data **3**)  Supplementary Data 3
Genes (5): CSF2, CYP1B1, MEOX2, RBM24, TFDP1

Column: 41467_2017_212_MOESM4_ESM.xlsx-Hematlas-Genesets-Unnamed_790
Caption: to compute the associations of each ncRNA with over 6000 gene sets18 (Supplementary Data **3**)  Supplementary Data 3
Genes (5): CRACDL, CYP26B1, FZD6, ST8SIA1, TMEM106B

Column: 41467_2017_212_MOESM4_ESM.xlsx-Hematlas-Genesets-Unnamed_791
Caption: to compute the associations of each ncRNA with over 6000 gene sets18 (Supplementary Data **3**)  Supplementary Data 3
Genes (5): CD320, CLEC7A, HES7, IRX5, WRAP73

Column: 41467_2017_212_MOESM4_ESM.xlsx-Hematlas-Genesets-Unnamed_792
Caption: to compute the associations of each ncRNA with over 6000 gene sets18 (Supplementary Data **3**)  Supplementary Data 3
Genes (5): DDHD2, EYA2, FBN2, KRR1, NEUROD2

Column: 41467_2017_212_MOESM4_ESM.xlsx-Hematlas-Genesets-Unnamed_793
Caption: to compute the associations of each ncRNA with over 6000 gene sets18 (Supplementary Data **3**)  Supplementary Data 3
Genes (5): CNNM1, DAZAP2, EIF4EBP2, HHAT, LHX4

Column: 41467_2017_212_MOESM4_ESM.xlsx-Hematlas-Genesets-Unnamed_795
Caption: to compute the associations of each ncRNA with over 6000 gene sets18 (Supplementary Data **3**)  Supplementary Data 3
Genes (5): DEPDC1, KLHL35, NPAS1, TMEM14C, WT1

Column: 41467_2017_212_MOESM4_ESM.xlsx-Hematlas-Genesets-Unnamed_796
Caption: to compute the associations of each ncRNA with over 6000 gene sets18 (Supplementary Data **3**)  Supplementary Data 3
Genes (5): CHRDL1, DHH, MSRA, SV2B, TSC1

Column: 41467_2017_212_MOESM4_ESM.xlsx-Hematlas-Genesets-Unnamed_797
Caption: to compute the associations of each ncRNA with over 6000 gene sets18 (Supplementary Data **3**)  Supplementary Data 3
Genes (5): DUOXA2, H4C16, KLHDC3, SLC27A2, USP6

Column: 41467_2017_212_MOESM4_ESM.xlsx-Hematlas-Genesets-Unnamed_798
Caption: to compute the associations of each ncRNA with over 6000 gene sets18 (Supplementary Data **3**)  Supplementary Data 3
Genes (5): ANXA1, NIBAN1, SASS6, SHROOM1, TBR1

Column: 41467_2017_212_MOESM4_ESM.xlsx-Hematlas-Genesets-Unnamed_799
Caption: to compute the associations of each ncRNA with over 6000 gene sets18 (Supplementary Data **3**)  Supplementary Data 3
Genes (5): ADGRG6, EFEMP1, GALNT18, MSC, MYF6

Column: 41467_2017_212_MOESM4_ESM.xlsx-Hematlas-Genesets-Unnamed_800
Caption: to compute the associations of each ncRNA with over 6000 gene sets18 (Supplementary Data **3**)  Supplementary Data 3
Genes (5): BDNF, DOCK8, GDF7, H3C4, SMOC2

Column: 41467_2017_212_MOESM4_ESM.xlsx-Hematlas-Genesets-Unnamed_801
Caption: to compute the associations of each ncRNA with over 6000 gene sets18 (Supplementary Data **3**)  Supplementary Data 3
Genes (5): CCNK, CD8A, CDC42, IGSF21, NDRG1

Column: 41467_2017_212_MOESM4_ESM.xlsx-Hematlas-Genesets-Unnamed_802
Caption: to compute the associations of each ncRNA with over 6000 gene sets18 (Supplementary Data **3**)  Supplementary Data 3
Genes (5): CERKL, CNOT1, MTSS1, SECTM1, SNX21

Column: 41467_2017_212_MOESM4_ESM.xlsx-Hematlas-Genesets-Unnamed_803
Caption: to compute the associations of each ncRNA with over 6000 gene sets18 (Supplementary Data **3**)  Supplementary Data 3
Genes (5): ACP7, MESP1, RABEPK, SLC35F3, TRPA1

Column: 41467_2017_212_MOESM4_ESM.xlsx-Hematlas-Genesets-Unnamed_804
Caption: to compute the associations of each ncRNA with over 6000 gene sets18 (Supplementary Data **3**)  Supplementary Data 3
Genes (5): FZD1, RAB31, STMN2, TBL1X, WBP1L

Column: 41467_2017_212_MOESM4_ESM.xlsx-Hematlas-Genesets-Unnamed_805
Caption: to compute the associations of each ncRNA with over 6000 gene sets18 (Supplementary Data **3**)  Supplementary Data 3
Genes (5): HOXD4, IQGAP3, NINL, PTPRT, TMEM117

Column: 41467_2017_212_MOESM4_ESM.xlsx-Hematlas-Genesets-Unnamed_806
Caption: to compute the associations of each ncRNA with over 6000 gene sets18 (Supplementary Data **3**)  Supplementary Data 3
Genes (5): GPR150, MPZL1, POU4F3, SPEF2, TCEAL8

Column: 41467_2017_212_MOESM4_ESM.xlsx-Hematlas-Genesets-Unnamed_807
Caption: to compute the associations of each ncRNA with over 6000 gene sets18 (Supplementary Data **3**)  Supplementary Data 3
Genes (5): B2M, BCL2L10, FUT9, NR0B1, XK

Column: 41467_2017_212_MOESM4_ESM.xlsx-Hematlas-Genesets-Unnamed_808
Caption: to compute the associations of each ncRNA with over 6000 gene sets18 (Supplementary Data **3**)  Supplementary Data 3
Genes (5): BRI3BP, CRIP1, NOCT, OXCT2, PRELID1

Column: 41467_2017_212_MOESM4_ESM.xlsx-Hematlas-Genesets-Unnamed_809
Caption: to compute the associations of each ncRNA with over 6000 gene sets18 (Supplementary Data **3**)  Supplementary Data 3
Genes (5): BMP6, DEPDC1B, DUOX1, SETBP1, TBL1X

Column: 41467_2017_212_MOESM4_ESM.xlsx-Hematlas-Genesets-Unnamed_810
Caption: to compute the associations of each ncRNA with over 6000 gene sets18 (Supplementary Data **3**)  Supplementary Data 3
Genes (5): AP1AR, DCC, GRK6, PCDH8, ZIC4

Column: 41467_2017_212_MOESM4_ESM.xlsx-Hematlas-Genesets-Unnamed_811
Caption: to compute the associations of each ncRNA with over 6000 gene sets18 (Supplementary Data **3**)  Supplementary Data 3
Genes (5): C2orf15, CA3, DLX1, PANX1, POU3F4

Column: 41467_2017_212_MOESM4_ESM.xlsx-Hematlas-Genesets-Unnamed_812
Caption: to compute the associations of each ncRNA with over 6000 gene sets18 (Supplementary Data **3**)  Supplementary Data 3
Genes (5): ACVR1C, FASTKD2, NSD2, RNF128, UNC5C

Column: 41467_2017_212_MOESM4_ESM.xlsx-Hematlas-Genesets-Unnamed_814
Caption: to compute the associations of each ncRNA with over 6000 gene sets18 (Supplementary Data **3**)  Supplementary Data 3
Genes (5): EBF3, SCD5, SLCO4A1, SOCS1, TRAIP

Column: 41467_2017_212_MOESM4_ESM.xlsx-Hematlas-Genesets-Unnamed_817
Caption: to compute the associations of each ncRNA with over 6000 gene sets18 (Supplementary Data **3**)  Supplementary Data 3
Genes (5): EDN3, ELOVL3, KIF9, MECP2, NKX6-1

Column: 41467_2017_212_MOESM4_ESM.xlsx-Hematlas-Genesets-Unnamed_818
Caption: to compute the associations of each ncRNA with over 6000 gene sets18 (Supplementary Data **3**)  Supplementary Data 3
Genes (5): ADRA2A, CCNA1, IL4I1, STX1A, TOPBP1

Column: 41467_2017_212_MOESM4_ESM.xlsx-Hematlas-Genesets-Unnamed_819
Caption: to compute the associations of each ncRNA with over 6000 gene sets18 (Supplementary Data **3**)  Supplementary Data 3
Genes (5): FZD1, ITGA4, MAFB, TRPC1, TUBB2A

Column: 41467_2017_212_MOESM4_ESM.xlsx-Hematlas-Genesets-Unnamed_821
Caption: to compute the associations of each ncRNA with over 6000 gene sets18 (Supplementary Data **3**)  Supplementary Data 3
Genes (5): BANK1, INA, OTOP1, PIMREG, PRDM14

Column: 41467_2017_212_MOESM4_ESM.xlsx-Hematlas-Genesets-Unnamed_822
Caption: to compute the associations of each ncRNA with over 6000 gene sets18 (Supplementary Data **3**)  Supplementary Data 3
Genes (5): DRC12, ID2, KCNJ2, LYPD1, TMEM151A

Column: 41467_2017_212_MOESM4_ESM.xlsx-Hematlas-Genesets-Unnamed_823
Caption: to compute the associations of each ncRNA with over 6000 gene sets18 (Supplementary Data **3**)  Supplementary Data 3
Genes (5): EPHA3, GNPAT, HTR1A, OSR1, PLXNB2

Column: 41467_2017_212_MOESM4_ESM.xlsx-Hematlas-Genesets-Unnamed_824
Caption: to compute the associations of each ncRNA with over 6000 gene sets18 (Supplementary Data **3**)  Supplementary Data 3
Genes (5): HOXB1, ICAM4, OAS3, OSR2, SLC44A1

Column: 41467_2017_212_MOESM4_ESM.xlsx-Hematlas-Genesets-Unnamed_825
Caption: to compute the associations of each ncRNA with over 6000 gene sets18 (Supplementary Data **3**)  Supplementary Data 3
Genes (5): CSE1L, KCNA3, NGFR, SLC26A5, TSPAN8

Column: 41467_2017_212_MOESM4_ESM.xlsx-Hematlas-Genesets-Unnamed_826
Caption: to compute the associations of each ncRNA with over 6000 gene sets18 (Supplementary Data **3**)  Supplementary Data 3
Genes (5): CCNYL1, FUCA2, GPM6B, PIR, UBE2I

Column: 41467_2017_212_MOESM4_ESM.xlsx-Hematlas-Genesets-Unnamed_827
Caption: to compute the associations of each ncRNA with over 6000 gene sets18 (Supplementary Data **3**)  Supplementary Data 3
Genes (5): CLCN5, FRZB, HOXD1, HTR6, JPT1

Column: 41467_2017_212_MOESM4_ESM.xlsx-Hematlas-Genesets-Unnamed_828
Caption: to compute the associations of each ncRNA with over 6000 gene sets18 (Supplementary Data **3**)  Supplementary Data 3
Genes (5): ARHGEF16, DOK6, ERG, MCOLN3, NDRG1

Column: 41467_2017_212_MOESM4_ESM.xlsx-Hematlas-Genesets-Unnamed_829
Caption: to compute the associations of each ncRNA with over 6000 gene sets18 (Supplementary Data **3**)  Supplementary Data 3
Genes (5): CBR3, CSGALNACT1, LNPK, RARRES2, SQOR

Column: 41467_2017_212_MOESM4_ESM.xlsx-Hematlas-Genesets-Unnamed_830
Caption: to compute the associations of each ncRNA with over 6000 gene sets18 (Supplementary Data **3**)  Supplementary Data 3
Genes (5): AJUBA, ASAH1, CENPM, GPR101, POMGNT2

Column: 41467_2017_212_MOESM4_ESM.xlsx-Hematlas-Genesets-Unnamed_831
Caption: to compute the associations of each ncRNA with over 6000 gene sets18 (Supplementary Data **3**)  Supplementary Data 3
Genes (5): BARX1, IFITM1, OAF, PRKCE, ZWINT

Column: 41467_2017_212_MOESM4_ESM.xlsx-Hematlas-Genesets-Unnamed_832
Caption: to compute the associations of each ncRNA with over 6000 gene sets18 (Supplementary Data **3**)  Supplementary Data 3
Genes (5): ACOX3, BHLHE23, FIGLA, JAZF1, TMEM106C

Column: 41467_2017_212_MOESM4_ESM.xlsx-Hematlas-Genesets-Unnamed_834
Caption: to compute the associations of each ncRNA with over 6000 gene sets18 (Supplementary Data **3**)  Supplementary Data 3
Genes (5): CACNA1B, CRYL1, S100A4, SLC25A11, THBD

Column: 41467_2017_212_MOESM4_ESM.xlsx-Hematlas-Genesets-Unnamed_835
Caption: to compute the associations of each ncRNA with over 6000 gene sets18 (Supplementary Data **3**)  Supplementary Data 3
Genes (5): ACSS1, ADARB2, FAM131B, SMAD1, TRIM67

Column: 41467_2017_212_MOESM4_ESM.xlsx-Hematlas-Genesets-Unnamed_836
Caption: to compute the associations of each ncRNA with over 6000 gene sets18 (Supplementary Data **3**)  Supplementary Data 3
Genes (5): CD38, CMTM2, RHOU, SLIT1, UBE2T

Column: 41467_2017_212_MOESM4_ESM.xlsx-Hematlas-Genesets-Unnamed_837
Caption: to compute the associations of each ncRNA with over 6000 gene sets18 (Supplementary Data **3**)  Supplementary Data 3
Genes (5): ACOT13, CXCL16, IL1B, NID2, TACSTD2

Column: 41467_2017_212_MOESM4_ESM.xlsx-Hematlas-Genesets-Unnamed_838
Caption: to compute the associations of each ncRNA with over 6000 gene sets18 (Supplementary Data **3**)  Supplementary Data 3
Genes (5): ALOXE3, GEMIN4, HHIP, LRATD1, PLEK2

Column: 41467_2017_212_MOESM4_ESM.xlsx-Hematlas-Genesets-Unnamed_839
Caption: to compute the associations of each ncRNA with over 6000 gene sets18 (Supplementary Data **3**)  Supplementary Data 3
Genes (5): FLI1, GRIA2, POU4F2, ROR1, SLC16A9

Column: 41467_2017_212_MOESM4_ESM.xlsx-Hematlas-Genesets-Unnamed_840
Caption: to compute the associations of each ncRNA with over 6000 gene sets18 (Supplementary Data **3**)  Supplementary Data 3
Genes (5): HAND1, HOXB8, TXNDC15, U2AF2, ZNF587

Column: 41467_2017_212_MOESM4_ESM.xlsx-Hematlas-Genesets-Unnamed_841
Caption: to compute the associations of each ncRNA with over 6000 gene sets18 (Supplementary Data **3**)  Supplementary Data 3
Genes (5): ERCC6L, GAD1, GAD2, RBM11, RBP7

Column: 41467_2017_212_MOESM4_ESM.xlsx-Hematlas-Genesets-Unnamed_842
Caption: to compute the associations of each ncRNA with over 6000 gene sets18 (Supplementary Data **3**)  Supplementary Data 3
Genes (5): DCLK2, HLA-G, PDGFRA, RETSAT, RMI2

Column: 41467_2017_212_MOESM4_ESM.xlsx-Hematlas-Genesets-Unnamed_843
Caption: to compute the associations of each ncRNA with over 6000 gene sets18 (Supplementary Data **3**)  Supplementary Data 3
Genes (5): CCN2, GRK3, LRCH2, NUDT22, SLIT2

Column: 41467_2017_212_MOESM4_ESM.xlsx-Hematlas-Genesets-Unnamed_844
Caption: to compute the associations of each ncRNA with over 6000 gene sets18 (Supplementary Data **3**)  Supplementary Data 3
Genes (5): ANKRD37, CITED1, DPYSL5, HOXB1, PDGFRA

Column: 41467_2017_212_MOESM4_ESM.xlsx-Hematlas-Genesets-Unnamed_845
Caption: to compute the associations of each ncRNA with over 6000 gene sets18 (Supplementary Data **3**)  Supplementary Data 3
Genes (5): CA10, GPR50, GRIN2D, HP1BP3, UBXN2A

Column: 41467_2017_212_MOESM4_ESM.xlsx-Hematlas-Genesets-Unnamed_846
Caption: to compute the associations of each ncRNA with over 6000 gene sets18 (Supplementary Data **3**)  Supplementary Data 3
Genes (5): CDK5R2, MAGI2, PARM1, PYCR3, TMC8

Column: 41467_2017_212_MOESM4_ESM.xlsx-Hematlas-Genesets-Unnamed_847
Caption: to compute the associations of each ncRNA with over 6000 gene sets18 (Supplementary Data **3**)  Supplementary Data 3
Genes (5): ACD, BAG4, HOXA6, HOXD9, PRKCH

Column: 41467_2017_212_MOESM4_ESM.xlsx-Hematlas-Genesets-Unnamed_848
Caption: to compute the associations of each ncRNA with over 6000 gene sets18 (Supplementary Data **3**)  Supplementary Data 3
Genes (5): CYP27B1, KLHL4, MAP4K4, NRN1, PLPPR1

Column: 41467_2017_212_MOESM4_ESM.xlsx-Hematlas-Genesets-Unnamed_849
Caption: to compute the associations of each ncRNA with over 6000 gene sets18 (Supplementary Data **3**)  Supplementary Data 3
Genes (5): ARID3C, EPHA5, SCTR, SECTM1, TARBP2

Column: 41467_2017_212_MOESM4_ESM.xlsx-Hematlas-Genesets-Unnamed_850
Caption: to compute the associations of each ncRNA with over 6000 gene sets18 (Supplementary Data **3**)  Supplementary Data 3
Genes (5): ELOVL2, GEN1, LMX1B, RTP4, WNT10B

Column: 41467_2017_212_MOESM4_ESM.xlsx-Hematlas-Genesets-Unnamed_851
Caption: to compute the associations of each ncRNA with over 6000 gene sets18 (Supplementary Data **3**)  Supplementary Data 3
Genes (5): CDH4, NANOS1, RASSF5, SOD3, XKR8

Column: 41467_2017_212_MOESM4_ESM.xlsx-Hematlas-Genesets-Unnamed_852
Caption: to compute the associations of each ncRNA with over 6000 gene sets18 (Supplementary Data **3**)  Supplementary Data 3
Genes (5): CDX4, CRH, HOXC8, HSF2BP, PRC1

Column: 41467_2017_212_MOESM4_ESM.xlsx-Hematlas-Genesets-Unnamed_853
Caption: to compute the associations of each ncRNA with over 6000 gene sets18 (Supplementary Data **3**)  Supplementary Data 3
Genes (5): ASIC1, NKPD1, SPG7, TMSB15B, UPF3A

Column: 41467_2017_212_MOESM4_ESM.xlsx-Hematlas-Genesets-Unnamed_854
Caption: to compute the associations of each ncRNA with over 6000 gene sets18 (Supplementary Data **3**)  Supplementary Data 3
Genes (5): CD34, NFIC, PPM1A, SPON1, TLR2

Column: 41467_2017_212_MOESM4_ESM.xlsx-Hematlas-Genesets-Unnamed_855
Caption: to compute the associations of each ncRNA with over 6000 gene sets18 (Supplementary Data **3**)  Supplementary Data 3
Genes (5): CLN5, HHAT, HIC1, SKP1, TBX2

Column: 41467_2017_212_MOESM4_ESM.xlsx-Hematlas-Genesets-Unnamed_856
Caption: to compute the associations of each ncRNA with over 6000 gene sets18 (Supplementary Data **3**)  Supplementary Data 3
Genes (5): CALCA, GTPBP1, HOXC12, SCTR, TMEM209

Column: 41467_2017_212_MOESM4_ESM.xlsx-Hematlas-Genesets-Unnamed_857
Caption: to compute the associations of each ncRNA with over 6000 gene sets18 (Supplementary Data **3**)  Supplementary Data 3
Genes (5): ABCA8, ABCG4, B4GALNT1, CA12, PAN2

Column: 41467_2017_212_MOESM4_ESM.xlsx-Hematlas-Genesets-Unnamed_858
Caption: to compute the associations of each ncRNA with over 6000 gene sets18 (Supplementary Data **3**)  Supplementary Data 3
Genes (5): MNX1, PLEKHA3, SLC24A4, TSC22D3, ZFTRAF1

Column: 41467_2017_212_MOESM4_ESM.xlsx-Hematlas-Genesets-Unnamed_859
Caption: to compute the associations of each ncRNA with over 6000 gene sets18 (Supplementary Data **3**)  Supplementary Data 3
Genes (5): ACP7, BACH2, FGF3, TRHDE, ZBTB16

Column: 41467_2017_212_MOESM4_ESM.xlsx-Hematlas-Genesets-Unnamed_860
Caption: to compute the associations of each ncRNA with over 6000 gene sets18 (Supplementary Data **3**)  Supplementary Data 3
Genes (5): COXFA4L3, FAM89A, GDF7, REEP4, SOX5

Column: 41467_2017_212_MOESM4_ESM.xlsx-Hematlas-Genesets-Unnamed_861
Caption: to compute the associations of each ncRNA with over 6000 gene sets18 (Supplementary Data **3**)  Supplementary Data 3
Genes (5): DUSP15, GABBR2, GPR101, TMA16, UBL3

Column: 41467_2017_212_MOESM4_ESM.xlsx-Hematlas-Genesets-Unnamed_862
Caption: to compute the associations of each ncRNA with over 6000 gene sets18 (Supplementary Data **3**)  Supplementary Data 3
Genes (5): CHST8, GAD2, PCYOX1L, RPS6KC1, SNX7

Column: 41467_2017_212_MOESM4_ESM.xlsx-Hematlas-Genesets-Unnamed_863
Caption: to compute the associations of each ncRNA with over 6000 gene sets18 (Supplementary Data **3**)  Supplementary Data 3
Genes (5): GHR, HERC6, MANSC1, NFIX, SLC27A2

Column: 41467_2017_212_MOESM4_ESM.xlsx-Hematlas-Genesets-Unnamed_864
Caption: to compute the associations of each ncRNA with over 6000 gene sets18 (Supplementary Data **3**)  Supplementary Data 3
Genes (5): LONRF3, NEFL, POU3F2, PSME2, PTPRU

Column: 41467_2017_212_MOESM4_ESM.xlsx-Hematlas-Genesets-Unnamed_865
Caption: to compute the associations of each ncRNA with over 6000 gene sets18 (Supplementary Data **3**)  Supplementary Data 3
Genes (5): ASIC2, CYP27B1, H2BC17, PRNP, RFC4

Column: 41467_2017_212_MOESM4_ESM.xlsx-Hematlas-Genesets-Unnamed_866
Caption: to compute the associations of each ncRNA with over 6000 gene sets18 (Supplementary Data **3**)  Supplementary Data 3
Genes (5): PDZD2, PLPP6, RAMP1, RNF2, SLITRK1

Column: 41467_2017_212_MOESM4_ESM.xlsx-Hematlas-Genesets-Unnamed_867
Caption: to compute the associations of each ncRNA with over 6000 gene sets18 (Supplementary Data **3**)  Supplementary Data 3
Genes (5): CEP250, DNER, DPY19L4, OTX2, SGPP2

Column: 41467_2017_212_MOESM4_ESM.xlsx-Hematlas-Genesets-Unnamed_868
Caption: to compute the associations of each ncRNA with over 6000 gene sets18 (Supplementary Data **3**)  Supplementary Data 3
Genes (5): BASP1, GTPBP3, HHEX, MEOX2, SOX14

Column: 41467_2017_212_MOESM4_ESM.xlsx-Hematlas-Genesets-Unnamed_870
Caption: to compute the associations of each ncRNA with over 6000 gene sets18 (Supplementary Data **3**)  Supplementary Data 3
Genes (5): COMMD6, CUZD1, MMD2, SLC16A2, SLC35F3

Column: 41467_2017_212_MOESM4_ESM.xlsx-Hematlas-Genesets-Unnamed_872
Caption: to compute the associations of each ncRNA with over 6000 gene sets18 (Supplementary Data **3**)  Supplementary Data 3
Genes (5): CYB5A, ESPN, HAND1, SLC9A2, SRF

Column: 41467_2017_212_MOESM4_ESM.xlsx-Hematlas-Genesets-Unnamed_873
Caption: to compute the associations of each ncRNA with over 6000 gene sets18 (Supplementary Data **3**)  Supplementary Data 3
Genes (5): ATMIN, GPR137B, KCTD8, RASGRP1, SLITRK3

Column: 41467_2017_212_MOESM4_ESM.xlsx-Hematlas-Genesets-Unnamed_874
Caption: to compute the associations of each ncRNA with over 6000 gene sets18 (Supplementary Data **3**)  Supplementary Data 3
Genes (5): HNRNPM, L3HYPDH, OCEL1, OTOP1, SUSD4

Column: 41467_2017_212_MOESM4_ESM.xlsx-Hematlas-Genesets-Unnamed_875
Caption: to compute the associations of each ncRNA with over 6000 gene sets18 (Supplementary Data **3**)  Supplementary Data 3
Genes (5): B4GALNT2, HTR1A, RGS10, SAYSD1, SUSD4

Column: 41467_2017_212_MOESM4_ESM.xlsx-Hematlas-Genesets-Unnamed_876
Caption: to compute the associations of each ncRNA with over 6000 gene sets18 (Supplementary Data **3**)  Supplementary Data 3
Genes (5): DNAJC8, LGALS3, ONECUT1, RPUSD4, VDR

Column: 41467_2017_212_MOESM4_ESM.xlsx-Hematlas-Genesets-Unnamed_877
Caption: to compute the associations of each ncRNA with over 6000 gene sets18 (Supplementary Data **3**)  Supplementary Data 3
Genes (5): ANXA2R, ASCL4, CDC50B, HOXA3, KLHL20

Column: 41467_2017_212_MOESM4_ESM.xlsx-Hematlas-Genesets-Unnamed_879
Caption: to compute the associations of each ncRNA with over 6000 gene sets18 (Supplementary Data **3**)  Supplementary Data 3
Genes (5): CORO6, CYP26C1, OXCT2, TCF20, UMPS

Column: 41467_2017_212_MOESM4_ESM.xlsx-Hematlas-Genesets-Unnamed_880
Caption: to compute the associations of each ncRNA with over 6000 gene sets18 (Supplementary Data **3**)  Supplementary Data 3
Genes (5): BARX2, DHX33, HLA-C, PAX1, RTCA

Column: 41467_2017_212_MOESM4_ESM.xlsx-Hematlas-Genesets-Unnamed_881
Caption: to compute the associations of each ncRNA with over 6000 gene sets18 (Supplementary Data **3**)  Supplementary Data 3
Genes (5): C1orf198, IL7, OSBP2, QSOX1, TBX22

Column: 41467_2017_212_MOESM4_ESM.xlsx-Hematlas-Genesets-Unnamed_882
Caption: to compute the associations of each ncRNA with over 6000 gene sets18 (Supplementary Data **3**)  Supplementary Data 3
Genes (5): APC2, FOXE3, FXYD7, GDF6, KIF23

Column: 41467_2017_212_MOESM4_ESM.xlsx-Hematlas-Genesets-Unnamed_883
Caption: to compute the associations of each ncRNA with over 6000 gene sets18 (Supplementary Data **3**)  Supplementary Data 3
Genes (5): ABHD11, BACH2, FAM163A, FRMPD4, HSP90B1

Column: 41467_2017_212_MOESM4_ESM.xlsx-Hematlas-Genesets-Unnamed_884
Caption: to compute the associations of each ncRNA with over 6000 gene sets18 (Supplementary Data **3**)  Supplementary Data 3
Genes (5): CYP4X1, FN1, RASGRF1, RPS3, THBD

Column: 41467_2017_212_MOESM4_ESM.xlsx-Hematlas-Genesets-Unnamed_885
Caption: to compute the associations of each ncRNA with over 6000 gene sets18 (Supplementary Data **3**)  Supplementary Data 3
Genes (5): ACAN, ADRA1A, EXOSC2, KLK10, SHH

Column: 41467_2017_212_MOESM4_ESM.xlsx-Hematlas-Genesets-Unnamed_886
Caption: to compute the associations of each ncRNA with over 6000 gene sets18 (Supplementary Data **3**)  Supplementary Data 3
Genes (5): AMN, ANKRD36B, COL2A1, MAN1A1, SCIN

Column: 41467_2017_212_MOESM4_ESM.xlsx-Hematlas-Genesets-Unnamed_887
Caption: to compute the associations of each ncRNA with over 6000 gene sets18 (Supplementary Data **3**)  Supplementary Data 3
Genes (5): CACNA1D, CFAP300, GATA4, MXRA7, SHFL
